Paper: PMC10207760
Source: Rummagene, which extracts columns of genes from supplementary tables. Genes are given as human symbols even where the study used another organism, and not in the table's order.

Column: 13023_2023_2734_MOESM3_ESM.docx-0-Gene
Caption: Supplementary Material 3
Genes (6): CACNB3, CACNA1D, ACE, CACNB2, CACNA1C, ADRB1
